Paper: PMC11035515
Source: Rummagene, which extracts columns of genes from supplementary tables. Genes are given as human symbols even where the study used another organism, and not in the table's order.

Column: 40268_2023_Article_450.nxml-Table_1-CYP_activity
Genes (6): CYP1A2, CYP2B6, CYP2C19, CYP2C8, CYP2C9, CYP2D6

Column: 40268_2023_Article_450.nxml-Table_2-Assay_UGT_activity
Genes (5): UGT1A1, UGT1A3, UGT1A6, UGT1A9, UGT2B7

Column: 40268_2023_Article_450.nxml-Table_5-Transporter
Genes (6): SLC22A8, SLC47A1, SLC47A2, SLCO1B1, SLCO1B3, SLCO2B1

Column: 40268_2023_Article_450.nxml-Table_7-Enzyme
Genes (7): CYP1A2, CYP2A6, CYP2B6, CYP2C19, CYP2C8, CYP2C9, CYP2D6

Column: 40268_2023_Article_450.nxml-Table_7-Enzyme_1
Genes (7): UGT1A1, UGT1A3, UGT1A4, UGT1A6, UGT1A9, UGT2B15, UGT2B7
